Paper: PMC12559184
Gene lists read by software from the paper's tables and supplementary files (Rummagene). Names were converted to human gene symbols, whatever the organism studied; row order is not kept.

Column: 41467_2025_65475_MOESM3_ESM.xlsx-Table_S6-Unnamed_4
Genes (544): ABCA1 ACE2 ACKR1 ACKR2 ACKR3 ACVR2A ADCYAP1 ADGRG5 ADGRL1 ADIPOQ ADM ADM2 ADORA1 ADORA2A ADORA2B ADORA3 ADRB2 AGRN AGRP AGT ANGPT2 ANXA1 APELA APLNR APOA1 APOA2 APOE APP AR ARTN ASGR2 ASIP ATP6AP2 AVP AXL BDNF BMP2 BMP7 BMP8B BSG BTC BTLA C3 C4A C5 C5AR1 CADM1 CADM3 CALCA CALCB CCK CCL11 CCL16 CCL19 CCL2 CCL21 CCL22 CCL25 CCL3 CCL3L1 CCL3L3 CCL4 CCL4L2 CCL5 CCL7 CCL8 CCN6 CCR1 CCR10 CCR2 CCR4 CCR5 CCR6 CCR7 CCRL2 CD160 CD1D CD2 CD200 CD226 CD27 CD28 CD36 CD40 CD40LG CD44 CD46 CD47 CD48 CD52 CD55 CD6 CD70 CD72 CD74 CD80 CD8A CD96 CD99 CDH1 CDH2 CDH3 CDH5 CDH6 CDH7 CEACAM1 CEACAM5 CEACAM6 CEACAM8 CER1 CLEC2B CLU CMKLR1 CMKLR2 CNR2 COL10A1 COL11A1 COL11A2 COL12A1 COL13A1 COL14A1 COL15A1 COL16A1 COL17A1 COL18A1 COL19A1 COL1A1 COL1A2 COL20A1 COL21A1 COL22A1 COL24A1 COL26A1 COL27A1 COL28A1 COL2A1 COL3A1 COL4A1 COL4A2 COL4A3 COL4A4 COL4A5 COL4A6 COL5A1 COL5A2 COL5A3 COL6A1 COL6A2 COL6A3 COL6A5 COL6A6 COL7A1 COL8A1 COL8A2 COL9A1 COL9A2 COL9A3 COPA CORT CRH CRHR1 CRTAM CSF1 CSF1R CSF2 CSF3 CSPG4 CTLA4 CX3CR1 CXADR CXCL1 CXCL10 CXCL11 CXCL12 CXCL13 CXCL14 CXCL17 CXCL2 CXCL3 CXCL5 CXCL8 CXCR2 CXCR3 CXCR6 DHH DLK1 DLL1 DLL3 DLL4 DPP4 DSC1 DSC2 DSCAM DSG1 DSG2 EDA EDN2 EFNA1 EFNA2 EFNA3 EFNA4 EFNA5 EFNB2 EGF EGFR EPHA1 EPHA2 EPHA3 EPHA4 EPHA8 EPHB1 EPHB2 EPHB3 EPHB4 EPHB6 EPO EPOR ERBB2 ERBB3 ERBB4 EREG ERVH48-1 ESAM ESR1 ESR2 F10 F11R F2 FAM3C FAS FBN1 FCER2 FCGR2A FFAR2 FGF1 FGF10 FGF17 FGF18 FGF19 FGF2 FGF4 FGF5 FGF7 FGFR1 FGFR2 FGFR3 FLT1 FLT3 FLT4 FN1 FPR1 FPR2 FPR3 FRZB FTH1 FTL GAST GCG GDF11 GDF9 GDNF GFRAL GH1 GH2 GHRH GHRHR GIP GLP2R GLRA2 GP1BA GPR19 GPR37 GPR37L1 GPR42 GPR75 GRIN2A GRIN2B GRIN2D GRN GRP GUCY2C HCRT HGF HLA-C HLA-DPA1 HLA-DPB1 HLA-DQB2 HLA-DRB1 HLA-E HLA-F HLA-G IAPP ICAM1 ICAM2 ICAM3 ICAM4 ICOSLG IDE IFNE IFNG IFNW1 IGF1 IGF2 IGFBP3 IGFL2 IGFL3 IHH IL13 IL16 IL1B IL24 IL37 IL6 INHBE INS INSL3 JAG1 JAM2 JAM3 KDR KISS1 KIT KLRB1 KLRG2 KNG1 L1CAM LAG3 LAIR1 LAMA3 LAMC1 LAMP1 LCN2 LEFTY1 LEFTY2 LEP LEPR LGALS3 LGALS9 LGR4 LGR5 LHCGR LRP1 LRP5 LRP6 LRPAP1 LTA LTBR MADCAM1 MDK MERTK MET MIF MMP2 MST1 MSTN NAMPT NCAM1 NCR3 NECTIN1 NECTIN2 NGF NGFR NMU NOTCH1 NOTCH2 NOTCH3 NOTCH4 NPFFR1 NPPA NPPB NPR1 NPR2 NPR3 NR1I2 NR3C1 NRG1 NRG2 NRG3 NRP1 NRP2 NRTN NTF3 NTF4 NTN1 NTRK1 NTRK2 NTS NTSR1 NXNL1 OMD OPRL1 OXT PDCD1 PDGFA PDGFB PDGFRA PDGFRB PECAM1 PENK PF4 PGR PGRMC2 PLA2G2A PLAU PLAUR PLD2 PLXNB1 PLXNB2 PLXNC1 PMCH PODXL POMC PPARG PPBP PPY PRL PRLR PROC PROKR1 PROS1 PTGER1 PTGER2 PTGER3 PTGER4 PTGFR PTGIR PTH1R PTH2R PTHLH PTN PTPRC PTPRS PTPRU PVR PYY QRFP RAMP3 RBP4 RELN RLN1 RLN2 RNASET2 ROBO3 RORB RSPO1 RSPO2 RSPO3 RSPO4 RXFP4 S1PR2 SAA1 SCGB3A1 SCT SELE SELL SELP SEMA3E SEMA4A SEMA5A SEMA7A SFRP1 SFRP2 SFRP4 SFRP5 SHH SIRPA SLIT1 SLIT2 SORL1 SPN SPP1 SSTR1 SSTR2 TAC1 TACR3 TAFA4 TBXA2R TEK TF TFF1 TFRC TGFB1 TGFB2 TGFB3 TGFBR3 THBS1 THRA THRB THY1 TIGIT TIMP1 TNC TNF TNFRSF10A TNFRSF10B TNFRSF10C TNFRSF11B TNFRSF13B TNFRSF13C TNFRSF17 TNFRSF1A TNFRSF1B TNFRSF21 TNFRSF6B TNFSF10 TNFSF11 TNFSF12 TNFSF13 TNFSF14 TNFSF15 TNFSF18 TNFSF4 TNFSF9 TTR TULP1 TYRO3 TYROBP UNC5B UNC5C UNC5D VCAM1 VDR VEGFA VEGFD VGF VIP VSTM1 VTN VWF WIF1 WNT11 WNT16 WNT2 WNT2B WNT3 WNT3A WNT4 WNT5A WNT5B WNT7A WNT7B WNT9A WNT9B XCL1

Column: 41467_2025_65475_MOESM3_ESM.xlsx-Table_S6-Unnamed_5
Genes (566): ACKR1 ACKR3 ACKR4 ACVR2B ADCYAP1R1 ADGRE5 ADGRG3 ADGRG5 ADGRV1 ADIPOQ ADM ADRA1A ADRA1B ADRA1D ADRA2A ADRA2B ADRA2C ADRB1 ADRB2 AGER AGRN AGTR1 AIMP1 ALB ALCAM ALK AMH ANGPT1 ANGPT4 ANTXR1 APLN APLNR APOA1 APP AR AREG ARF1 AVPR1A AVPR1B AVPR2 AXL BAG6 BDKRB1 BDKRB2 BDNF BMP2 BMP4 BMP5 BMP6 BMP7 BMP8A BMPR1A BTC C3AR1 C5AR1 C5AR2 CADM1 CADM3 CADM4 CALCR CAMP CCKBR CCL11 CCL13 CCL14 CCL17 CCL19 CCL2 CCL20 CCL23 CCL26 CCL27 CCL28 CCL3 CCL3L1 CCL3L3 CCL4 CCL4L2 CCL5 CCL7 CCL8 CCR1 CCR10 CCR2 CCR4 CCR5 CCR7 CCR9 CD177 CD1D CD200R1 CD209 CD22 CD226 CD24 CD244 CD274 CD34 CD36 CD38 CD40LG CD44 CD47 CD58 CD70 CD80 CD83 CD86 CD96 CDH2 CDH3 CDH5 CDH6 CDH7 CEACAM1 CEACAM5 CEACAM6 CEACAM8 CELSR2 CELSR3 CER1 CLCF1 CLEC2D CLEC4M CNR1 CNR2 CNTF CNTN1 COLEC12 COPA CR2 CRHR1 CRIPTO CSF1 CSF1R CSF2 CSF3 CSF3R CSHL1 CX3CL1 CXCL1 CXCL12 CXCL16 CXCL5 CXCL6 CXCL8 CXCL9 CXCR2 CXCR3 CXCR4 CXCR5 CYSLTR1 CYSLTR2 DAG1 DCC DDR1 DKK1 DKK2 DLK1 DLL3 DLL4 DPP4 DSC1 DSC2 DSC3 DSG2 EDA2R EDNRA EFNA3 EFNA4 EFNA5 EFNB1 EFNB2 EFNB3 EGF EGFR ENHO ENTPD1 EPB41L1 EPGN EPHA1 EPHA2 EPHA3 EPHA4 EPHA5 EPHA7 EPHA8 EPHB1 EPHB2 EPHB3 EPHB4 EPOR ERBB3 ERBB4 ERFE ESAM ESR1 ESR2 F11R F2 FAM3C FAS FASLG FGF19 FGF20 FGF21 FGF22 FGF23 FGF5 FGF8 FGF9 FGFR1 FGFR2 FGFR3 FGFR4 FGFRL1 FGL1 FLT1 FLT3LG FLT4 FPR1 FPR2 FPR3 FRZB FSHR GAL GAS6 GCG GCGR GDF10 GDF11 GDF15 GDF3 GDF5 GDF6 GDF7 GDNF GHR GHRHR GHRL GIPR GLG1 GPER1 GPI GPR143 GPR17 GPR35 GPRC5B GRIN2B GRIN2C GRN GRPR GUCA2A HAVCR2 HBEGF HCRTR1 HCRTR2 HEBP1 HFE HGF HHIP HLA-E HRH1 HRH2 HRH3 HRH4 IAPP ICOS IDE IGF1 IGF1R IGF2R IGFLR1 IHH IL10 IL11 IL13 IL13RA2 IL15 IL16 IL17C IL18 IL19 IL1A IL1B IL1RAPL1 IL1RN IL2 IL20 IL24 IL25 IL26 IL33 IL34 IL36B IL36G IL36RN IL37 IL5 IL6 IL7 INHA INHBE INSL3 INSL5 INSR ITGAL JAG1 JAG2 JAM3 KDR KISS1R KITLG KLRC1 KLRC2 KLRF1 KLRG1 KLRK1 L1CAM LCK LDLR LEPR LGALS9 LGR4 LGR6 LIF LILRB1 LILRB2 LILRB4 LRP1 LRP8 LSR LTB LTB4R LTB4R2 LTBR MARCO MC1R MC4R MC5R MCHR1 MCHR2 MERTK MET MICA MICB MIF MRC1 MRC2 MS4A4A MST1R MSTN NAMPT NCAM1 NCR3LG1 NDP NECTIN1 NECTIN2 NECTIN3 NECTIN4 NELL2 NETO2 NGFR NMUR1 NMUR2 NODAL NOTCH1 NOTCH2 NOTCH3 NOTCH4 NPPB NPPC NPR1 NPR2 NPR3 NPVF NPY1R NPY2R NPY5R NR1H2 NR1H3 NR1H4 NR1I2 NR3C1 NR3C2 NRG1 NRG4 NTF3 NTF4 NTN1 NTN4 NTRK1 NTRK2 NTRK3 NTS OGN OPRD1 OPRK1 OPRM1 OSM OXER1 OXTR P2RY6 P4HB PDCD1LG2 PDGFC PDGFD PDGFRA PDGFRB PGF PGR PILRA PLAUR PLXNB3 PLXND1 PNOC PODXL2 PPARA PPARD PPARG PPIA PRL PRLHR PRLR PROCR PROK2 PSAP PTGDR PTGDR2 PTGER4 PTH1R PTH2 PTH2R PTN PTPRK PTPRR PTPRS PTPRZ1 QRFPR RAET1E RAET1G RAET1L RARRES2 REN RIPK1 ROBO1 ROBO2 ROR1 ROR2 RORA RORB RORC RPS19 RSPO1 RSPO2 RSPO3 RSPO4 RXFP1 RXFP4 SCARA5 SCTR SELE SELL SELPLG SEMA3A SEMA3C SEMA3F SEMA4C SEMA4D SEMA4G SEMA6A SEMA6D SEMA7A SFRP1 SFRP2 SFRP4 SFRP5 SHH SIGLEC1 SIGLEC10 SIGLEC15 SIRPA SLAMF1 SLC1A5 SLC22A17 SLC7A1 SMO SORL1 SORT1 SOSTDC1 SPN SST SSTR1 SSTR2 STRA6 TAC3 TACR1 TACR2 TAFA1 TAFA4 TAFA5 TEK TF TFF1 TFR2 TGFA TGFB1 TGFBR3 THBD THBS2 THRB TIGIT TLR8 TMEM219 TNF TNFRSF10D TNFRSF11A TNFRSF12A TNFRSF14 TNFRSF17 TNFRSF18 TNFRSF1A TNFRSF1B TNFRSF25 TNFRSF4 TNFRSF6B TNFRSF9 TNFSF10 TNFSF11 TNFSF13 TNFSF13B TNFSF9 TYRO3 UCN ULBP1 ULBP2 ULBP3 UNC5A UNC5B VDR VEGFA VEGFB VEGFC VIPR1 VIPR2 VLDLR VSIR VSTM1 VWF WIF1 WNT10A WNT11 WNT16 WNT2 WNT2B WNT3 WNT3A WNT4 WNT5A WNT5B WNT6 WNT7A WNT7B WNT9A WNT9B XPR1

Column: 41467_2025_65475_MOESM5_ESM.xlsx-Table_S8-Unnamed_2
Genes (18): ACTG2 ANGPT1 ANPEP CLDN11 FBN2 FGF7 FRAS1 GREM2 HMGA2 JAG2 MYBL2 PAMR1 PRNP PTGFRN RDH10 RECK SCN9A SVEP1

Column: 41467_2025_65475_MOESM10_ESM.xlsx-Figure_4-Unnamed_2
Genes (9): ABCG2 AQP1 GAPDH MGP NANOG NES NOTCH1 POU5F1 SOX2

Column: 41467_2025_65475_MOESM10_ESM.xlsx-Figure_4-Unnamed_9
Genes (6): COL8A1 GAPDH IL1A SERPINE1 TYRP1 VAV3
